Source: Rummagene, which extracts columns of genes from supplementary tables. Genes are given as human symbols even where the study used another organism, and not in the table's order.

Genes (1232): AAAS AARS1 AARSD1 ABCD3 ABCE1 ABCF2 ABHD14B ABLIM1 ACAA2 ACACA ACADM ACAT1 ACAT2 ACBD3 ACIN1 ACLY ACOT7 ACP1 ACSL3 ACSL4 ACTB ACTBL2 ACTG1 ACTN1 ACTN4 ACTR1A ACTR1B ACTR2 ACTR3 ACTR3B ADAR ADD1 ADNP ADSL ADSS2 AFAP1 AFG3L2 AGK AGL AGPS AHCY AHCYL1 AHNAK AHSA1 AIF1L AIFM1 AIMP1 AIMP2 AK4 AK6 AKAP8L AKR1A1 ALDH16A1 ALDH18A1 ALDH7A1 ALDH9A1 ALDOA ALG1 ALPP ALYREF ANKFY1 ANLN ANP32E ANTXR1 ANXA1 ANXA11 ANXA4 AOC1 AP1G1 AP1M1 AP2A1 AP2A2 AP2B1 AP2M1 AP2S1 AP3D1 APRT AQR ARCN1 ARF4 ARF5 ARGFX ARHGEF1 ARHGEF11 ARHGEF17 ARHGEF2 ARIH1 ARL1 ARL6IP4 ARMC6 ARPC1A ARPC1B ARPC2 ARPC3 ARPC4 ARPC5 ARPC5L ASNS ASS1 ATAD3A ATAD3B ATG12 ATL3 ATP1A1 ATP2A2 ATP2B1 ATP5F1A ATP5F1B ATP5F1C ATP5MF ATP5MG ATP5MK ATP6V0D1 ATP6V1A ATXN10 ATXN2L BAIAP2 BAIAP2L1 BANF1 BASP1 BCCIP BCLAF1 BIRC2 BLMH BLVRA BRIX1 BSG BST2 BTF3 BUB3 BUD23 BYSL C1QBP CACNA2D1 CAD CALD1 CALR CALU CAMK2D CAND1 CANX CAPN2 CAPRIN1 CAPZA1 CAPZA2 CAPZB CARM1 CASP14 CAV1 CAV2 CAVIN1 CAVIN3 CBFB CBR1 CBS CBX3 CBX5 CCAR1 CCDC22 CCDC47 CCDC50 CCNT1 CCT2 CCT3 CCT4 CCT5 CCT6A CCT7 CCT8 CD109 CD2AP CD44 CD55 CD59 CDC37 CDC42 CDC42BPA CDC42BPB CDC73 CDK1 CDK5 CEP55 CFL1 CGN CHCHD3 CHD1L CHD4 CHMP4B CHORDC1 CHTOP CIAO2B CIT CKMT1A CLIC1 CLIC4 CLINT1 CLPB CLPX CLTA CLTC CLU CLUH CMBL CMPK1 CNBP CNN2 CNOT1 CNOT12 CNP COBL COBLL1 COMMD3 COMMD4 COMT COPA COPB1 COPB2 COPE COPG1 COPS2 COPZ1 CORO1C COTL1 COXFA4 CPM CPNE1 CPNE3 CPS1 CPSF1 CPT1A CRABP2 CRACD CRBN CSDE1 CSE1L CSRP1 CSTA CSTF1 CTBP1 CTBP2 CTNNBL1 CTNND1 CTPS1 CTPS2 CTTN CUL1 CUL4A CUX1 CYBRD1 CZIB DAP3 DAPK3 DARS1 DARS2 DAZAP1 DBN1 DBNL DCAF1 DCD DCK DCTN1 DCTN2 DDAH1 DDB1 DDOST DDX1 DDX17 DDX19B DDX21 DDX39A DDX39B DDX41 DDX46 DDX5 DDX6 DECR1 DFFA DHCR24 DHCR7 DHX15 DHX29 DHX30 DHX36 DHX9 DIABLO DIAPH1 DIS3 DLAT DLD DLST DNAJA1 DNAJA2 DNAJA3 DNAJB6 DNAJC13 DNAJC7 DNM2 DNMT1 DPH5 DPM1 DPYSL2 DRG1 DSC1 DSG1 DSG2 DSP DST DSTN DUSP12 DUSP23 DYNC1H1 DYNC1I2 DYNC1LI1 EBP ECH1 ECHS1 EEF1B2 EEF1D EEF1E1 EEF1G EEF2 EFHD1 EFHD2 EFNA1 EFR3A EFTUD2 EGFR EHD1 EIF2A EIF2AK2 EIF2B1 EIF2B3 EIF2S1 EIF2S2 EIF3A EIF3B EIF3D EIF3F EIF3G EIF3H EIF3I EIF3L EIF3M EIF4A1 EIF4A3 EIF4E EIF4G1 EIF4G2 EIF4H EIF5 EIF6 ELAC2 ELAVL1 ELOB ELOC ELP1 EMD EML4 ENAH ENO1 EPRS1 EPS8 ERBIN ERGIC1 ERH ERP44 ESD ESYT2 ETF1 ETFA ETFB EWSR1 EXOC4 FABP5 FAF2 FAM120A FAM91A1 FAR1 FARP1 FARSA FARSB FASN FASTKD4 FBXO22 FBXO46 FDPS FEN1 FEZ2 FGD4 FKBP2 FKBP4 FKBP5 FLII FLNA FLNB FLNC FLOT1 FLOT2 FMR1 FSCN1 FTH1 FTL FUBP1 FUBP3 FUS FXR1 G3BP1 G3BP2 G6PD GALE GALK1 GALNT2 GANAB GAPDH GAPVD1 GART GCAT GCLM GCN1 GEMIN5 GFM1 GFPT1 GLRX3 GLS GMDS GMPPA GMPPB GMPS GNAI1 GNAI2 GNAI3 GNAS GNB2 GNE GNG12 GNPNAT1 GPC1 GPD2 GPI GPKOW GPRC5A GRHPR GRN GRPEL1 GRSF1 GRWD1 GSN GSPT1 GSTK1 GSTM3 GSTO1 GTF2I GYS1 H4C1 HACD3 HACL2 HADHA HADHB HAX1 HBS1L HDAC1 HDHD5 HDLBP HEXB HIBADH HINT1 HK1 HK2 HLTF HNRNPA0 HNRNPA2B1 HNRNPA3 HNRNPAB HNRNPD HNRNPDL HNRNPF HNRNPH1 HNRNPH2 HNRNPK HNRNPL HNRNPLL HNRNPM HNRNPU HNRNPUL2 HPX HSD17B4 HSDL2 HSP90AA1 HSP90AB1 HSP90B1 HSPA14 HSPA5 HSPA8 HSPA9 HSPB1 HSPD1 HSPE1 HTATIP2 HTATSF1 HUWE1 IARS1 IARS2 IDH1 IDH2 IDH3A IDH3B IDH3G IDI1 IFT25 IGF2BP1 IGF2BP3 IL18 ILF2 ILF3 ILK ILKAP IMPA2 IMPDH2 IPO4 IPO7 IPO9 IQGAP1 IQGAP2 ITPA ITPKA JMY JUP KARS1 KDELR2 KHDRBS1 KIAA1671 KIF14 KIF23 KIF5B KLC1 KLHL22 KPNA2 KPNA3 KPNA4 KPNB1 KRT18 KYAT3 LANCL1 LAP3 LARP4 LARP4B LARS1 LASP1 LBR LCN1 LDHA LDHB LGALS1 LGALS3 LIG3 LIMA1 LIMCH1 LIMS1 LMNA LMNB1 LMO7 LONP1 LPP LRPPRC LRRC40 LRRC47 LRRFIP2 LSM12 LTA4H LTV1 LUC7L2 LUC7L3 LUZP1 LYN LYPD3 LYPLA1 LYPLA2 LYZ LZTS2 MACF1 MACROD1 MAD2L1 MAGEB2 MAGED2 MAGT1 MAP2K2 MAP7 MAPRE1 MAPRE2 MAT2A MATR3 MCM2 MCM3 MCM4 MCM5 MCM6 MCM7 MCTS1 MDH2 MEMO1 METTL13 MGST3 MICA MIF MISP MITF MMS19 MOV10 MPRIP MRE11 MRI1 MRPS2 MRPS22 MRPS23 MRPS25 MRPS27 MRPS35 MRPS7 MRTO4 MSH2 MSH6 MSI2 MSLN MSTO1 MTARC1 MTG2 MTHFD1 MTOR MTR MTREX MYBBP1A MYH10 MYH14 MYH9 MYL12A MYL12B MYL6 MYL6B MYL9 MYLK MYO10 MYO18A MYO1B MYO1C MYO1D MYO1E MYO6 MYOF MYPN NAA10 NAA15 NAA50 NACA NAMPT NANS NAP1L1 NARS1 NCAPG NCAPH NCBP1 NCBP2 NDUFA10 NDUFA6 NDUFA9 NDUFS1 NDUFS2 NDUFS3 NEXN NFS1 NLE1 NME1 NNMT NOB1 NOC2L NOLC1 NONO NOP14 NOSIP NPEPPS NPLOC4 NPM1 NPM3 NRBP1 NSF NSUN2 NSUN5 NT5DC1 NT5E NTPCR NUBP2 NUCLEOLIN NUFIP2 NUP107 NUP133 NUP155 NUP160 NUP188 NUP205 NUP214 NUP37 NUP85 NUP88 NUP93 NUP98 NXF1 OGA OGDH OSBPL8 OTUB1 OTULIN OXCT1 P4HB PA2G4 PABPC4 PACSIN3 PAFAH1B1 PALLD PALM PALM2AKAP2 PAPSS1 PARK7 PARN PARP1 PC PCBP1 PCBP2 PCID2 PCK2 PCMT1 PCNA PDCD6 PDCD6IP PDE8A PDHA1 PDHB PDIA3 PDIA6 PDLIM1 PDLIM5 PDLIM7 PEG10 PELO PFAS PFKL PFKM PFKP PFN1 PGAM5 PGD PGK1 PGLS PGM1 PGM3 PGP PHB1 PHB2 PHGDH PIK3C2A PIN1 PIP PKM PKN2 PKP4 PLAA PLEC PLEKHG3 PLS1 PLS3 PMM2 PMPCA PMPCB PMVK PNO1 POLR1A POLR1B POLR1C POLR2H POP1 PPIA PPIH PPME1 PPP1CB PPP1CC PPP1R12A PPP1R12B PPP1R12C PPP1R18 PPP1R9A PPP1R9B PPP2R1A PPP6R2 PPP6R3 PRDX1 PRDX2 PRDX3 PRDX4 PRDX6 PRIM2 PRKAR1A PRKAR2A PRKCI PRKDC PRMT1 PRMT3 PRMT5 PRNP PRPF19 PRPF31 PRPF4 PRPF6 PRPF8 PRPS1 PRPS2 PRPSAP1 PRPSAP2 PSAP PSMA1 PSMA2 PSMA3 PSMA5 PSMC1 PSMC2 PSMC3 PSMC4 PSMC5 PSMC6 PSMD1 PSMD10 PSMD11 PSMD12 PSMD13 PSMD14 PSMD2 PSMD3 PSMD4 PSMD5 PSMD7 PSMD9 PSME3 PSMG1 PSPC1 PTBP1 PTGES2 PTGES3 PTGR1 PTPRF PURA PYCR1 PYCR2 PYGL RAB13 RAB3GAP1 RACGAP1 RACK1 RAD21 RAD50 RAE1 RAI14 RAN RANBP1 RANBP2 RANGAP1 RARS1 RBBP4 RBBP6 RBBP7 RBM14 RBM39 RBM8A RBP7 RCC1 RCN1 RCN2 RCN3 RDH10 RDH11 RECQL RFC2 RFC4 RFC5 RIC8A RNH1 ROCK2 RP2 RPA1 RPA3 RPL10A RPL11 RPL12 RPL13 RPL14 RPL15 RPL17 RPL18 RPL18A RPL19 RPL21 RPL22 RPL23 RPL23A RPL24 RPL27 RPL27A RPL28 RPL29 RPL3 RPL30 RPL31 RPL32 RPL34 RPL35 RPL35A RPL37A RPL4 RPL5 RPL6 RPL7 RPL7A RPL8 RPL9 RPLP1 RPLP2 RPN1 RPN2 RPP30 RPS10 RPS11 RPS12 RPS13 RPS14 RPS15 RPS15A RPS16 RPS17 RPS18 RPS19 RPS2 RPS20 RPS21 RPS23 RPS24 RPS25 RPS27 RPS27L RPS28 RPS3 RPS3A RPS4X RPS5 RPS6 RPS7 RPS8 RPS9 RPSA RRAS2 RRBP1 RRM1 RRP12 RTCA RTCB RTF2 RTRAF RUVBL1 RUVBL2 S100A11 S100A14 S100A4 S100A6 S100A8 S100A9 SAE1 SAMHD1 SAP18 SBDS SBSN SCD SCFD1 SCP2 SCRIB SDCBP SDF4 SDHA SDHB SEC13 SEC22B SEC23A SEC23B SEC24A SEC24B SEC24C SEC31A SEC61A1 SEH1L SERBP1 SERPINB5 SERPINB6 SERPINH1 SF3B3 SFPQ SFXN1 SFXN3 SH2D4A SH3BGRL2 SHMT1 SHMT2 SHROOM3 SHTN1 SIPA1 SIPA1L3 SKIC2 SKIC8 SKP1 SLC16A1 SLC16A3 SLC1A5 SLC25A1 SLC25A10 SLC25A11 SLC25A13 SLC25A20 SLC25A3 SLC25A4 SLC25A5 SLC25A6 SLC2A1 SLC3A2 SLC7A5 SLIRP SLX9 SMC1A SMC3 SMCHD1 SMG1 SMPDL3B SMS SMU1 SNAP23 SND1 SNRNP200 SNRPD3 SNRPE SNX27 SNX9 SOD1 SORD SPECC1 SPECC1L SPR SPTAN1 SPTB SPTBN1 SPTBN2 SQOR SQSTM1 SREBF1 SRGAP2 SRI SRM SRP14 SRP54 SRP68 SRP72 SRP9 SRPRA SRPRB SRRT SRSF1 SRSF3 SRSF6 SRSF7 SSBP1 SSH1 SSR1 SSR4 SSRP1 SSU72 STAT1 STAT3 STIP1 STOM STOML2 STRAP STUB1 STXBP3 SUB1 SUCLA2 SUCLG1 SUGT1 SUPT16H SUPV3L1 SURF4 SVIL SWAP70 SYNCRIP SYNPO TAF15 TAGLN2 TARDBP TARS1 TARS2 TBCB TBCE TCAF1 TCOF1 TCP1 TECR TES TFAM TFB2M TFE3 TFG TFRC THOC2 THOC3 THRAP3 TIMM44 TIMM50 TJP1 TJP2 TKT TMEM33 TMOD1 TMOD2 TMOD3 TMPO TOMM34 TOMM70 TOP1 TP53RK TPI1 TPM1 TPM3 TPM4 TPRN TRA2B TRAF2 TRAFD1 TRAP1 TRIM21 TRIM25 TRIM28 TRIM33 TRIOBP TRIP13 TRIP6 TRMT1 TRMT10C TRMT112 TSFM TSLIG3A TSR1 TTC38 TTLL12 TUBA1C TUBA4A TUBB TUBB3 TUBB4A TUBB6 TUBB8 TUFM TXN TXNDC17 TXNDC9 TXNL1 TXNRD1 U2AF1 U2AF2 UACA UBAP2L UBE2M UBE3C UBR4 UBTF UCHL5 UCK2 UFL1 UFSP2 UGDH UHRF1 UMPS UNC45A UPF1 UQCRC1 UQCRC2 UROD USO1 USP14 USP15 USP24 USP5 UTP14A UTP14C VARS1 VASP VAV2 VCP VIM VPS16 VPS26A VPS29 VPS33B VPS35 VTA1 WAPL WARS1 WDR1 WDR11 WDR18 WDR70 WDR77 WDR82 XPNPEP3 XPO1 XPO5 XPOT XRCC5 XRCC6 YBX1 YBX3 YES1 YTHDC2 YTHDF2 YWHAB YWHAE YWHAG YWHAQ YWHAZ ZC3HAV1 ZC3HAV1L ZNF185 ZYX
Column: 41467_2023_43751_MOESM9_ESM.xlsx-Interactors_siSENP3-Gene_names; 41467_2023_43751_MOESM9_ESM.xlsx-Interactors_siSENP3-Gene_names_1; 41467_2023_43751_MOESM9_ESM.xlsx-Interactors_siSENP3-Gene_names_2; 41467_2023_43751_MOESM9_ESM.xlsx-Interactors_siSENP5-Gene_names; 41467_2023_43751_MOESM9_ESM.xlsx-Interactors_siSENP5-Gene_names_1; and 4 more
Caption: depleted from SENP3, SENP5 or SENP3/5 and analyzed immunoprecipitated proteins by MS (Supplementary Data **6**)  Supplementary Data 6

Genes (1989): AARS1 AARS2 AASDHPPT ABCD3 ABCE1 ABCF1 ABCF3 ABHD10 ABHD14B ACAA2 ACAD9 ACADM ACADVL ACAT1 ACAT2 ACIN1 ACLY ACO1 ACO2 ACOT13 ACOT7 ACOT9 ACP1 ACSL3 ACTL6A ACTN1 ACTN4 ACTR1A ACTR1B ACTR2 ACTR3 ADAR ADD1 ADD3 ADH5 ADISSP ADK ADNP ADNP2 ADPRS ADRM1 ADSL ADSS2 AFG3L2 AGK AGL AGO2 AGPS AHCY AHCYL1 AHNAK AHNAK2 AHSA1 AIDA AIFM1 AIFM2 AIMP1 AIMP2 AK3 AKR1A1 AKR1B1 AKR7A2 ALCAM ALDH16A1 ALDH18A1 ALDH1B1 ALDH2 ALDH6A1 ALDH7A1 ALDH9A1 ALDOA ALDOC ALYREF AMDHD2 AMPD2 ANAPC4 ANLN ANXA1 ANXA11 ANXA3 ANXA4 ANXA5 ANXA6 ANXA7 AP1B1 AP1G1 AP1M1 AP1S1 AP1S2 AP2A1 AP2B1 AP2M1 AP2S1 AP3B1 AP3D1 APEH APEX1 APMAP APOBEC3B APOD APRT ARAP1 ARCN1 ARF4 ARF5 ARF6 ARFGAP1 ARFGAP3 ARG1 ARGLU1 ARHGAP1 ARHGDIA ARHGEF2 ARHGEF40 ARID3A ARID4A ARID4B ARIH2 ARL1 ARL3 ARL6IP5 ARL8B ARPC1A ARPC1B ARPC2 ARPC3 ASAH1 ASL ASMTL ASNS ASPH ASS1 ATAD2 ATF4 ATIC ATL3 ATP1A1 ATP1B1 ATP1B3 ATP2A2 ATP5F1A ATP5F1B ATP5MG ATP5PB ATP5PO ATP6AP2 ATP6V0C ATP6V0D1 ATP6V1A ATP6V1B2 ATP6V1H AZGP1 B2M BABAM2 BAG2 BANP BAZ1B BCAM BCAP31 BCAT1 BCCIP BCL11A BCL11B BCLAF1 BCORL1 BCS1L BEND3 BEND7 BHLHE40 BLMH BLVRA BLVRB BMAL1 BMS1 BNC2 BOLA2 BOP1 BPIFB1 BPNT1 BPTF BRCA1 BRD8 BRIX1 BRMS1L BTF3 BUB3 BUD23 C11orf98 C14orf93 C1orf35 C5orf24 C8orf82 CA2 CACYBP CAD CALD1 CALR CAND1 CANX CAP1 CAP2 CAPN1 CAPN2 CAPRIN1 CAPZA1 CAPZA2 CAPZB CARM1 CARS1 CASP14 CASP8 CASP8AP2 CAT CAV1 CAVIN1 CBFB CBR1 CBS CBX1 CBX3 CCAR1 CCAR2 CCDC25 CCT2 CCT3 CCT4 CCT5 CCT6A CCT7 CCT8 CD151 CD44 CD47 CD81 CD9 CDC23 CDC27 CDC42 CDC5L CDC73 CDK2 CDK6 CDK9 CDSN CEBPB CEBPD CENPB CENPC CENPH CENPI CENPL CENPQ CENPT CENPU CFAP20 CFL1 CFL2 CHAMP1 CHD4 CHID1 CHLSN CHORDC1 CHTOP CIP2A CIT CIZ1 CKAP4 CKAP5 CKB CLIC1 CLIC4 CLP1 CLPTM1 CLPX CLTC CLU CMAS CMSS1 CMTR1 CNDP2 CNN3 CNOT1 CNOT12 CNOT7 CNP COASY COIL COLGALT1 COMT COPA COPB1 COPB2 COPE COPG1 COPG2 COPS2 COPS5 COPS6 COPZ1 COQ6 COQ8B CORO1B CORO1C COTL1 COX5B CPA4 CPNE1 CPNE3 CPOX CPPED1 CPSF1 CPSF3 CPSF6 CPSF7 CRABP2 CRLF3 CRMP1 CRNKL1 CRTAP CRYAB CRYZ CS CSDE1 CSE1L CSK CSNK2A2 CSNK2B CSRP1 CSRP2 CSTA CSTF1 CSTF2 CSTF3 CTBP1 CTBP2 CTCF CTNNA1 CTNNA2 CTNNB1 CTNNBL1 CTNND1 CTPS1 CTSB CTSD CTSZ CTTN CUL2 CUL3 CUL4A CUL4B CUL5 CUX1 CYB5R1 CYB5R3 CYC1 CYCS CYP51A1 CYRIB DAD1 DAP3 DARS1 DARS2 DBN1 DBNL DCAF13 DCBLD2 DCD DCK DCLRE1A DCPH1 DCPS DCTN1 DCTN4 DCXR DDB1 DDB2 DDOST DDX1 DDX17 DDX18 DDX21 DDX23 DDX27 DDX39B DDX42 DDX46 DDX47 DDX5 DDX50 DDX56 DDX6 DECR1 DERA DERL1 DGCR8 DGUOK DHCR7 DHFR DHRS2 DHRS4 DHX15 DHX16 DHX30 DHX36 DHX9 DIMT1 DKC1 DLAT DLD DLST DMAP1 DNAAF5 DNAJA1 DNAJA2 DNAJB1 DNAJB11 DNAJC10 DNAJC13 DNM1 DNM1L DNM2 DNMT1 DNPEP DNTTIP2 DPF2 DPM1 DPP3 DPYSL2 DPYSL3 DRG1 DSC1 DSG1 DSP DSTN DTD1 DTYMK DUT DYNC1H1 DYNC1I2 DYNC1LI1 DYNLT1 ECH1 ECHDC1 ECHS1 EDC4 EDF1 EDIL3 EEF1A2 EEF1D EEF1G EEF2 EFHD2 EFTUD2 EGR1 EHD4 EHMT1 EHMT2 EIF2A EIF2AK2 EIF2B1 EIF2B3 EIF2B4 EIF2B5 EIF2S1 EIF2S2 EIF3A EIF3B EIF3D EIF3E EIF3F EIF3G EIF3H EIF3I EIF3L EIF3M EIF4A1 EIF4A2 EIF4A3 EIF4B EIF4E EIF4G1 EIF4G2 EIF4H EIF5B EIF6 ELAC2 ELAVL1 ELOB ELOC ELOVL1 ELP3 EMC2 EMC3 EMD EMG1 EML4 ENO1 ENO2 EP400 EPB41L2 EPB41L3 EPC1 EPC2 EPDR1 EPHA2 EPHB2 EPHX1 EPRS1 ERAP1 ERC1 ERCC2 ERCC4 ERGIC1 ERLIN1 ERO1A ERP29 ERP44 ESD ESYT1 ETF1 ETFA ETHE1 ETV4 ETV6 EWSR1 EXOC2 EXOC4 EXOSC10 EXOSC2 EXOSC3 EXOSC4 EXOSC5 EXOSC7 EXOSC8 EXOSC9 EZR FABP5 FADS2 FAF2 FAH FAHD1 FAM111A FAM120A FAM91A1 FANCD2 FANCI FAR1 FARSA FARSB FASN FASTKD4 FBL FBXL18 FBXO22 FDFT1 FDPS FDXR FEN1 FERMT2 FH FHL1 FHL2 FIP1L1 FKBP10 FKBP3 FKBP4 FLII FLNA FLNB FLNC FLOT1 FLOT2 FN1 FN3KRP FOSL2 FOXK1 FOXK2 FSCN1 FTO FTSJ3 FUBP1 FUS FXR1 FYTTD1 G3BP1 G3BP2 G6PD GAA GALE GALK1 GALK2 GALNT2 GANAB GAPDH GAR1 GART GATAD2A GATAD2B GATD3 GBA1 GBE1 GBF1 GCLC GCN1 GDI1 GDI2 GEMIN4 GEMIN5 GET4 GFM1 GFPT1 GFUS GGCT GGH GLI2 GLI3 GLMN GLO1 GLRX3 GLS GLYR1 GMPPA GMPPB GMPS GNAI2 GNAI3 GNAS GNB1 GNB2 GNE GNL1 GNL3 GNPDA1 GNPDA2 GNPNAT1 GNS GOLIM4 GON4L GOT1 GOT2 GPD2 GPHN GPI GPX8 GRHPR GRWD1 GSDMA GSDMD GSDME GSK3A GSK3B GSR GSS GSTM3 GSTO1 GSTP1 GSTT1 GSTZ1 GTF2I GTF2IRD1 GTF3C1 GTF3C2 GTF3C3 GTF3C4 GTF3C5 GTPBP4 GYS1 H1-0 H1-1 H1-10 H3-7 H4C1 HACD3 HADH HADHA HADHB HAGH HAPLN1 HARS1 HAT1 HCFC1 HCFC2 HDAC1 HDAC2 HDHD5 HDLBP HEATR1 HEBP1 HEXA HGS HIBCH HINT2 HIP1R HK1 HLA-A HM13 HMBOX1 HMG20B HMGA1 HMGB2 HMGCL HMGCS1 HNRNPA0 HNRNPA3 HNRNPAB HNRNPD HNRNPDL HNRNPF HNRNPH1 HNRNPH2 HNRNPH3 HNRNPK HNRNPL HNRNPM HNRNPR HNRNPU HNRNPUL1 HP1BP3 HPRT1 HSD17B10 HSD17B11 HSD17B12 HSD17B4 HSDL2 HSP90AA1 HSP90AB1 HSP90B1 HSPA14 HSPA4 HSPA5 HSPA8 HSPA9 HSPB1 HSPD1 HSPH1 HTATIP2 HTRA2 HUWE1 HYOU1 IARS1 IARS2 IDE IDH1 IDH2 IDH3B IDI1 IFI16 IFT25 IGF2BP2 IGF2R IK IL18 ILF2 ILF3 ILK IMMT IMP4 IMPA1 IMPDH1 IMPDH2 INO80 INPPL1 INTS10 INTS3 INTS4 IPO7 IPO9 IQGAP1 IRF2 IRF2BP1 IRF2BP2 IRF2BPL ISOC1 ITGA2 ITGA3 ITGB1 ITGB3BP ITGB5 IVD JAK1 JUN JUNB JUND JUP KARS1 KAT7 KCTD1 KCTD14 KCTD15 KDM1A KDM2B KDM5A KDM5B KDM5C KHDRBS1 KHSRP KIF11 KIF23 KIF2A KIF2C KIF4A KIF5B KIFBP KIFC1 KMT2C KMT2D KPLCE KPNA1 KPNA2 KPNA3 KPNA4 KPNB1 KPRP KRR1 KRT18 KRT2 KTN1 L2HGDH L3HYPDH L3MBTL2 LACTB LAMP1 LAMP2 LANCL1 LANCL2 LAP3 LARP1 LARP7 LARS1 LARS2 LAS1L LASP1 LBR LDHA LDHB LDLR LEMD3 LEO1 LGALS1 LGALS3BP LGALS7 LIG1 LIG3 LIMA1 LIMS1 LIN37 LLPH LMAN1 LMAN2 LMAN2L LMCD1 LMNA LMNB1 LMNB2 LONP1 LPP LRPPRC LRRC40 LRRC59 LSG1 LSM12 LSM2 LSM4 LSS LTA4H LTF LUC7L2 LUC7L3 LYPLA1 LYZ M6PR MACROH2A1 MACROH2A2 MAD1L1 MAD2L1 MAFG MAFK MAGEA4 MAGED2 MAGT1 MAN2A1 MAP1B MAP2K1 MAP2K2 MAP4 MAPK1 MAT2A MAT2B MATR3 MBD1 MBIP MBOAT7 MBTD1 MCAM MCCC2 MCM2 MCM3 MCM4 MCM5 MCM6 MCM7 MCMBP MCTS1 MCU MDH1 MDH2 MDN1 ME2 MEAF6 MED7 MEF2D MEMO1 MESD METAP1 METTL13 MGA MGME1 MGST3 MIF MIS18BP1 MKI67 MLEC MLH1 MMS19 MMUT MOGS MORC2 MORC3 MOV10 MPG MPHOSPH10 MPHOSPH8 MPST MRC2 MRE11 MRM2 MRPL1 MRPL10 MRPL13 MRPL15 MRPL16 MRPL18 MRPL19 MRPL2 MRPL20 MRPL22 MRPL23 MRPL3 MRPL37 MRPL38 MRPL39 MRPL4 MRPL48 MRPL58 MRPL9 MRPS2 MRPS22 MRPS27 MRPS34 MRPS5 MRTO4 MSANTD4 MSH2 MSH6 MSI2 MSN MSTO1 MT-CO2 MT-ND4 MTA1 MTA2 MTAP MTCH2 MTHFD1 MTHFD1L MTPAP MTREX MVP MYBBP1A MYBL2 MYDGF MYG1 MYH10 MYH9 MYO1B MYO1C MYOF MYPOP NAA10 NAA15 NAA25 NAA35 NAA50 NAB1 NAB2 NACA NADK2 NAE1 NAF1 NAGK NAMPT NANS NARS1 NARS2 NAT10 NAXE NCAPD2 NCAPG NCAPH NCBP1 NCBP3 NCCRP1 NCKAP1 NCLN NCOA5 NCOR2 NCSTN NDUFA13 NDUFA9 NDUFAF3 NDUFS1 NDUFS2 NDUFS3 NDUFS7 NDUFV1 NELFB NEMF NES NF2 NFIC NFIL3 NFKB2 NFRKB NHLRC2 NHP2 NIF3L1 NIFK NIPSNAP1 NIPSNAP2 NIT1 NIT2 NLE1 NLN NME1 NME3 NME7 NMT1 NMT2 NNMT NNT NOC2L NOC3L NOL10 NOL11 NOL9 NOLC1 NONO NOP2 NOP56 NOP58 NOSIP NPAT NPC1 NPC2 NPLOC4 NPM1 NPM3 NQO1 NR2C2 NSA2 NSDHL NSF NSMCE1 NSMCE2 NSMCE4A NSUN2 NT5DC1 NT5DC2 NUBP2 NUCLEOLIN NUDC NUDCD1 NUDCD3 NUDT1 NUDT21 NUDT5 NUMA1 NUP107 NUP133 NUP155 NUP160 NUP205 NUP37 NUP43 NUP50 NUP85 NUP93 NUP98 NUTF2 NXF1 OAT OGDH OGT OLA1 OPA1 OSBP OSBPL10 OSBPL9 OSGEP OTUB1 OXCT1 OXSR1 P3H1 P3H3 P4HA2 P4HB PA2G4 PABPC1 PABPC4 PABPN1 PAF1 PAFAH1B1 PAFAH1B3 PAICS PAK2 PALLD PAPSS1 PAPSS2 PARK7 PARN PARP1 PARP9 PARVA PBRM1 PCBP1 PCBP2 PCF11 PCID2 PCK2 PCMT1 PCNA PCYOX1 PDCD11 PDCD6 PDCD6IP PDE12 PDHA1 PDHB PDIA3 PDIA4 PDIA6 PDLIM5 PDLIM7 PDPR PDS5A PDS5B PDXK PEBP1 PELP1 PEPD PES1 PFAS PFKL PFKM PFKP PFN1 PGAM1 PGAM5 PGD PGK1 PGLS PGM1 PGM2 PGP PHB1 PHB2 PHF10 PHF12 PHF14 PHF5A PHGDH PHIP PHLDB1 PIAS1 PIAS2 PICALM PIGK PIGT PIP PIP4K2C PITHD1 PITPNA PITPNB PKM PKP2 PLAA PLCB3 PLCG1 PLEC PLGRKT PLOD1 PLOD2 PLOD3 PLPBP PLRG1 PML PMM2 PMPCA PMPCB PNKP PNN PNP PNPT1 POFUT1 POGK POGZ POLD1 POLD2 POLDIP2 POLR1A POLR1C POLR1E POLR1G POLR2A POLR2B POLR2C POLR2E POLR2H POLR3C POLR3D POLR3E POLR3F POR PPA1 PPAT PPCS PPIA PPIB PPIC PPIF PPIH PPIL1 PPIL3 PPM1A PPM1G PPME1 PPP1CA PPP1CB PPP1CC PPP1R10 PPP1R13L PPP1R7 PPP1R8 PPP2R1A PPP2R2A PPP2R5D PPP3CA PPP4C PPP5C PPP6C PPT1 PPWD1 PRAF2 PRCP PRDM11 PRDM2 PRDX1 PRDX2 PRDX3 PRDX4 PRDX5 PRDX6 PREB PREP PRIM1 PRKAA1 PRKAG1 PRKCA PRKCSH PRKDC PRKRA PRMT1 PRMT5 PRNP PROX1 PRPF19 PRPF3 PRPF31 PRPF40A PRPF40B PRPF6 PRPF8 PRPS1 PRPSAP2 PSAT1 PSMA1 PSMA2 PSMA3 PSMA4 PSMA5 PSMA6 PSMA7 PSMB1 PSMB2 PSMB3 PSMB4 PSMB5 PSMB6 PSMB7 PSMB9 PSMC1 PSMC2 PSMC3 PSMC4 PSMC5 PSMC6 PSMD1 PSMD10 PSMD11 PSMD12 PSMD13 PSMD14 PSMD2 PSMD3 PSMD4 PSMD5 PSMD6 PSMD7 PSME4 PSMG1 PSMG2 PSPC1 PSPH PTBP1 PTGES2 PTGES3 PTGR1 PTK7 PTPA PTPMT1 PTPN11 PTRH2 PUF60 PURA PURB PWP2 PWWP3B PXN PYCR1 PYCR2 PYCR3 PYGB PYGL QDPR QNG1 QPRT QTRT1 RAB10 RAB13 RAB14 RAB18 RAB1A RAB1B RAB21 RAB23 RAB32 RAB34 RAB35 RAB5A RAB5B RAB5C RAB6A RAB7A RAB8A RACK1 RAD21 RAD50 RALA RALY RAN RANBP2 RANGAP1 RAP1B RAP2B RARS1 RAVER1 RBBP4 RBBP5 RBBP7 RBM12 RBM12B RBM14 RBM15 RBM22 RBM25 RBM28 RBM39 RBM8A RBMX RBP1 RBX1 RCC1 RCC2 RCL1 RCOR1 RCOR3 RDH11 RDX RECQL RELA REXO2 RFC1 RFC2 RFC3 RFC5 RHEB RHOA RHOG RHOT2 RIF1 RIOX1 RLF RNASE7 RNASEH2A RNF14 RNH1 RNMT RNPEP RNPS1 ROCK2 RP9 RPA1 RPA2 RPF2 RPIA RPL10A RPL12 RPL13 RPL14 RPL15 RPL18 RPL18A RPL19 RPL21 RPL22 RPL23 RPL23A RPL24 RPL26L1 RPL27 RPL27A RPL28 RPL29 RPL3 RPL30 RPL31 RPL32 RPL34 RPL35 RPL35A RPL36 RPL36AL RPL37A RPL38 RPL4 RPL5 RPL6 RPL7 RPL7A RPL8 RPL9 RPLP2 RPN1 RPN2 RPP30 RPS11 RPS12 RPS13 RPS14 RPS15 RPS15A RPS17 RPS18 RPS19 RPS2 RPS20 RPS21 RPS23 RPS24 RPS25 RPS27 RPS27L RPS3 RPS3A RPS4X RPS5 RPS6 RPS6KA3 RPS7 RPS8 RPS9 RPSA RRAS RRBP1 RREB1 RRM1 RRM2 RRM2B RRP9 RRS1 RSF1 RSL1D1 RSU1 RTCB RTF1 RTN4 RUVBL1 RUVBL2 S100A8 S100A9 SAE1 SAFB SAFB2 SALL1 SAMM50 SAP130 SAP18 SARNP SARS2 SART1 SART3 SATB2 SBDS SBSN SCAMP3 SCFD1 SCRIB SCRN1 SCRN2 SDF2L1 SDHA SDHB SDR9C7 SEC11A SEC13 SEC22B SEC23A SEC23B SEC24C SEC31A SEC61A1 SEC63 SEH1L SEPHS1 SEPTIN10 SEPTIN11 SEPTIN5 SEPTIN7 SEPTIN8 SEPTIN9 SERBP1 SERPINA12 SERPINB1 SERPINB12 SERPINB3 SERPINB6 SERPINB8 SERPINH1 SETDB1 SF1 SF3A1 SF3B1 SF3B2 SF3B3 SF3B6 SFN SFPQ SFXN1 SFXN3 SFXN4 SGPL1 SHC1 SHMT1 SHMT2 SIN3A SIN3B SKIC8 SKIL SLC16A1 SLC1A4 SLC1A5 SLC25A1 SLC25A10 SLC25A11 SLC25A12 SLC25A13 SLC25A24 SLC25A3 SLC25A5 SLC2A1 SLC35B2 SLC39A14 SLC3A2 SLC7A5 SLF1 SLFN5 SLK SLTM SLX4 SMARCA1 SMARCA5 SMARCAD1 SMARCB1 SMARCC1 SMARCC2 SMARCD2 SMARCE1 SMC1A SMC2 SMC3 SMC4 SMC5 SMC6 SMCHD1 SMU1 SMYD5 SND1 SNIP1 SNRNP200 SNRNP40 SNRNP70 SNRPA SNRPA1 SNRPD1 SNRPD2 SNRPD3 SNRPE SNTB2 SNW1 SNX12 SNX2 SNX3 SNX8 SOD2 SON SORD SOX9 SP100 SPATA7 SPCS2 SPINDOC SPR SPRYD4 SPTBN1 SQSTM1 SRBD1 SRM SRP14 SRP54 SRP68 SRP72 SRPRA SRPRB SRRM1 SRRM2 SRRT SRSF1 SRSF3 SRSF7 SRSF9 SSB SSBP1 SSR3 SSR4 SSRP1 STAMBP STAT1 STAT3 STAU1 STEAP3 STOM STOML2 STRAP STRN STT3A STT3B STXBP3 SUCLG1 SUGT1 SUMF2 SUMO1 SUMO2 SUMO3 SUN1 SUPT16H SUPT5H SUPT6H SUPT7L SURF1 SURF4 SURF6 SYMPK SYNPO TACO1 TAF10 TAF12 TAF15 TAF3 TAF5 TAGLN2 TALDO1 TARDBP TARS1 TARS2 TASOR2 TATDN1 TBC1D1 TBCB TBCC TBCD TBCE TBL3 TBPL1 TCERG1 TCF12 TCF20 TCP1 TEAD1 TECR TERF1 TERF2 TERF2IP TEX10 TFE3 TFRC TGM1 TGM2 TGM3 THAP11 THG1L THOC1 THOC2 THOC6 THOP1 THRAP3 THUMPD1 TIAL1 TIGAR TIMM44 TIMM50 TINF2 TIPRL TJP1 TK1 TKT TLN1 TM9SF3 TM9SF4 TMED10 TMED2 TMED4 TMED5 TMED9 TMEM201 TMEM256 TMEM33 TMEM43 TMEM65 TMEM97 TMPO TMX1 TMX3 TNPO1 TNPO3 TOLLIP TOMM22 TOMM40 TOP1 TOP2A TOP2B TOR1A TOR1AIP1 TP53BP1 TP53I3 TP53RK TPI1 TPP2 TPR TRA2A TRA2B TRAP1 TRIM24 TRIM25 TRIM28 TRIM33 TRIP12 TRIP13 TRIP6 TRMT1 TRMT10C TRMT5 TRMT61A TRNT1 TRPS1 TRRAP TSFM TSG101 TSLIG3A TSLIG3B TSN TSPO TSPYL5 TTLL12 TTN TUBA4A TUBB TUBB3 TUBB4A TUBB6 TUBGCP2 TUBGCP3 TUFM TWF1 TWF2 TXN TXNDC17 TXNDC5 TXNL1 TXNRD1 TYMS U2AF2 UAP1 UBA1 UBA2 UBA5 UBA6 UBE2I UBE2K UBE2M UBE2Z UBE3A UBE4B UBP1 UBR4 UBTF UFD1 UFL1 UGDH UGGT1 UHRF1 UMPS UNC45A UPF1 UPP1 UQCRC1 UQCRC2 UROD USO1 USP10 USP14 USP39 USP5 USP7 USP9X UTP11 UTP14A UTP15 UTP18 UTP20 UTP3 UTP4 UTP6 UXT VAMP7 VARS1 VASP VAT1 VCL VCP VDAC1 VDAC2 VDAC3 VIM VPS26A VPS29 VPS35 VRK2 VTA1 WARS1 WASHC4 WDR1 WDR12 WDR18 WDR3 WDR33 WDR36 WDR4 WDR43 WDR5 WDR55 WDR70 WDR75 WDR77 WDR82 WIZ XAB2 XPNPEP1 XPO1 XPO5 XPO7 XPOT XRCC1 XRCC5 XRCC6 XRN2 YARS1 YARS2 YEATS2 YES1 YKT6 YTHDF2 YWHAB YWHAE YWHAG YWHAH YWHAQ YWHAZ ZBTB10 ZBTB2 ZBTB20 ZBTB21 ZBTB25 ZBTB33 ZBTB38 ZBTB4 ZBTB43 ZBTB5 ZBTB9 ZC3H11A ZC3H14 ZC3HAV1 ZEB1 ZFHX4 ZFR ZG16B ZHX1 ZHX2 ZHX3 ZKSCAN1 ZKSCAN8 ZMPSTE24 ZMYM1 ZMYM2 ZMYM3 ZMYM4 ZMYND8 ZNF106 ZNF148 ZNF185 ZNF202 ZNF207 ZNF263 ZNF280C ZNF292 ZNF316 ZNF326 ZNF444 ZNF445 ZNF451 ZNF460 ZNF462 ZNF496 ZNF512 ZNF518A ZNF532 ZNF579 ZNF592 ZNF629 ZNF644 ZNF646 ZNF687 ZNF711 ZNF777 ZNF800 ZNF827 ZSCAN25 ZW10 ZYX ZZZ3
Column: 41467_2023_43751_MOESM5_ESM.xlsx-SENP3_targets-Gene_names
Caption: interactomics by analyzing proteins associated with catalytically inactive, FLAG-tagged SENP3 or SENP5 expressed in HEK**2**  Supplementary Data 2

Paper: PMC10709353 (part 1 of 2)
